Paper: PMC7339186
Source: Rummagene, which extracts columns of genes from supplementary tables. Genes are given as human symbols even where the study used another organism, and not in the table's order.

Column: JCMM-24-7675-s001.docx-1-Supporting_Table_2_Antigen_MFI_values_of_blast_cells_in_FLT3-ITD_AML_patients_compared_with_a_FLT3-ITD_negative_control_group
Caption: of Helsinki and Good Clinical Practice guidelines. Patient demographic details are presented in Appendix **S1**  Appendix S1  Click here for additional data file
Genes (12): ANPEP, CD14, CD33, CD34, CD4, CD7, CD9, FCGR1A, IL3RA, KIT, NCAM1, TFRC
